Paper: PMC5695839
Source: Rummagene, which extracts columns of genes from supplementary tables. Genes are given as human symbols even where the study used another organism, and not in the table's order.

Column: en.2017-00361.nxml--Motif
Caption: the GR binding region, an in silico motif analysis of the sequence was performed (**Table 1**)  In Silico Motif Analysis for the GR Binding Region of LEFTY1SOX9E2F6VSX2VSX1VAX1VAX2ALX3ISXLMX1AFOXA1FOXO3PRRX1
Genes (12): ALX3, E2F6, FOXA1, FOXO3, ISX, LMX1A, PRRX1, SOX9, VAX1, VAX2, VSX1, VSX2
